Paper: PMC11731669
Source: Rummagene, which extracts columns of genes from supplementary tables. Genes are given as human symbols even where the study used another organism, and not in the table's order.

Column: NarraJ-4-e1344.nxml-Table_1-Abbreviation
Genes (16): ACVR2B FOXF1 GATA4 GATA5 GATA6 GDF1 GJA1 HIRA NKX2-5 NODAL NR2F2 SALL4 TBX1 TBX3 TBX5 ZIC3
